Gene lists read by software from the paper's tables and supplementary files (Rummagene). Names were converted to human gene symbols, whatever the organism studied; row order is not kept.

Genes (6): ATRX EGFR MGMT PTEN TERT TP53
Column: 41598_2020_Article_68857.nxml--Biomarker
Caption: EGFR copy number amplification (including the EGFRVIII rearrangement), and aneuploidy of chromosomes 7 and **1**  Average ± standard deviation test characteristics for inferring glioblastoma genetic biomarkersATRXIDH7/10 aneuploidyCDKN2EGFRTERTPTENTP53MGMT

Paper: PMC7366666
